Source: Rummagene, which extracts columns of genes from supplementary tables. Genes are given as human symbols even where the study used another organism, and not in the table's order.

Genes (13): DSG3, FLG, IVL, KRT1, KRT10, KRT14, KRT18, KRT19, KRT20, KRT23, KRT4, POLR2A, TP53
Column: 41419_2019_1988_MOESM1_ESM.docx-0-Gene
Caption: Confocal microscopy of NTERTs treated with the PV sera, dual labeled for Dsg3 and p**5**  Supplemental materials

Paper: PMC6776551
